Paper: PMC3684596
Source: Rummagene, which extracts columns of genes from supplementary tables. Genes are given as human symbols even where the study used another organism, and not in the table's order.

Column: pone.0065531.pdf-1-Gene
Genes (9): ADIG, BMP4, FABP4, GAPDH, MYOG, SCD, SLC2A4, UCP1, VSIR
